Paper: PMC5650729
Source: Rummagene, which extracts columns of genes from supplementary tables. Genes are given as human symbols even where the study used another organism, and not in the table's order.

Column: v1.xml-Table_2-Symbol
Genes (13): TYROBP, ANXA2, RASD1, HMOX1, CLU, ADAMTS1, CXCL3, ATF3, ARPC1B, TIMP1, LCN2, EGR2, CLDN4
